Paper: PMC8042706
Source: Rummagene, which extracts columns of genes from supplementary tables. Genes are given as human symbols even where the study used another organism, and not in the table's order.

Column: 13059_2021_2323_MOESM1_ESM.docx-1-Human_Ortholog
Caption: from livers (four biological replicates) of four salmonids and three non-salmonid outgroup species (Fig. **1**)  Additional file 1: Supplementary figures S1-S17 and Supplementary Tables S1-S6
Genes (28): CCNB2, CCNC, CCNE1, CCNJ, CCNY, CDC14A, CDK1, CDK2, CDK6, CENPT, CLSPN, COP1, CSNK1A1, DTL, E2F1, FEN1, FZR1, HCFC1, KIF20A, KIF4B, MCM6, MCPH1, PCLAF, PLK4, RCC1, TTK, XRCC6, YWHAH
